Paper: PMC9749856
Source: Rummagene, which extracts columns of genes from supplementary tables. Genes are given as human symbols even where the study used another organism, and not in the table's order.

Column: fphar-13-1047061.pdf-2-Gene_symbol; fphar-13-1047061.nxml--Gene_symbol
Caption: (excluding free nodes CDH1 and HRH2). Among them, the key targets are as follows (**Table 1**)  The top 20 targets in PPIALBTNFTP53CASP3PTGS2SRCPPARGABCB1CYP3A4MYCMPOCYP2C9CYP2C19GSTP1NFKBIAABCG2MTHFRCYP1A1PPARACASP1
Genes (20): ABCB1 ABCG2 ALB CASP1 CASP3 CYP1A1 CYP2C19 CYP2C9 CYP3A4 GSTP1 MPO MTHFR MYC NFKBIA PPARA PPARG PTGS2 SRC TNF TP53

Column: Table2.XLSX-Sheet1-ABCA5
Caption: Click here for additional data file
Genes (199): ABCB1 ABCB11 ABCC1 ABCC10 ABCC11 ABCC2 ABCC3 ABCC4 ABCG2 ACAT1 ACE2 ACHE AHR AKR1B1 AKR1B10 AKR1C1 AKR1C2 AKR1C4 AKR1D1 ALB ALOX5 AMACR ANXA1 AOX1 ASIC1 ATP4A BCHE BCL2 CA2 CA3 CASP1 CASP3 CCNA2 CCND1 CD93 CDH11 CFTR CHUK CLCNKA CREBBP CRH CXCR1 CYP11B1 CYP11B2 CYP17A1 CYP19A1 CYP1A1 CYP1A2 CYP1B1 CYP24A1 CYP27B1 CYP2A6 CYP2B6 CYP2C18 CYP2C19 CYP2C8 CYP2C9 CYP2D6 CYP2E1 CYP3A4 CYP3A43 CYP3A5 CYP3A7 CYP4A11 DHFR DHODH EDNRA EP300 FAAH FABP2 FCGR1A FCGR2A FCGR2B FCGR2C FCGR3A FCGR3B FKBP1A FOLR1 FOLR2 FPGS GGH GLRA1 GMPS GP1BA GSTA1 GSTA2 GSTM1 GSTM3 GSTP1 HMGB1 HPRT1 HRH2 HSD11B1 HSD11B2 HSD3B1 HSD3B2 HSPA5 IKBKB IMPDH1 IMPDH2 ITPA KCNQ2 KCNQ3 LTA MAPK3 MC2R MED1 MPO MTHFR MYC NAT2 NCOA1 NCOA2 NCOA3 NCOR1 NEU1 NFKBIA NOS2 NR0B1 NR1I2 NR3C1 NUDT15 ORM1 PCNA PDPK1 PGD PLA2G1B PLA2G2A PLA2G4A PPARA PPARD PPARG PRDX5 PTGDR2 PTGER1 PTGES3 PTGS1 PTGS2 PTK2B RAC1 RPS6KA3 RXRA S100A7 SCN10A SCN4A SERPINA6 SERPINA7 SHBG SLC15A1 SLC16A1 SLC16A7 SLC22A1 SLC22A11 SLC22A2 SLC22A6 SLC22A7 SLC22A8 SLC28A3 SLC29A2 SLC36A1 SLC43A3 SLC46A1 SLC7A11 SLCO1A2 SLCO1B1 SLCO1B3 SLCO1C1 SLCO2B1 SLCO3A1 SLCO4C1 SRC SRD5A2 SULT1A1 SULT1A4 TBXAS1 TDO2 THBD TLR7 TLR9 TNF TNFAIP6 TNFSF11 TP53 TPMT TRPV1 TTR TYMS UGT1A1 UGT1A10 UGT1A3 UGT1A6 UGT1A7 UGT1A8 UGT1A9 UGT2B15 UGT2B4 UGT2B7 VDR XDH

Column: Table4.XLSX-Common_target1-name; Table4.XLSX-Common_target1-shared_name
Caption: Click here for additional data file
Genes (74): ABCB1 ABCC1 ABCG2 AHR AKR1B1 ALB ALOX5 ANXA1 BCL2 CA2 CASP1 CASP3 CFTR CHUK CRH CXCR1 CYP17A1 CYP19A1 CYP1A1 CYP1A2 CYP2C19 CYP2C9 CYP2D6 CYP3A4 DHFR DHODH FCGR1A FCGR2A FCGR2B FCGR3A FCGR3B FOLR2 FPGS GGH GSTM1 GSTP1 HMGB1 HPRT1 HSPA5 IKBKB ITPA LTA MPO MTHFR MYC NAT2 NFKBIA NOS2 NR3C1 PLA2G1B PLA2G2A PLA2G4A PPARA PPARG PRDX5 PTGS1 PTGS2 RAC1 SLCO1B1 SLCO1C1 SRC THBD TLR7 TLR9 TNF TNFAIP6 TNFSF11 TP53 TPMT TRPV1 TTR TYMS VDR XDH

Column: Table4.XLSX-Common_target2-name; Table4.XLSX-Common_target2-shared_name
Caption: Click here for additional data file
Genes (7): ALB CASP3 PPARG PTGS2 SRC TNF TP53

Column: Table1.XLSX-Genecards1093-PTPN22
Caption: Click here for additional data file
Genes (1037): A2M ABCB1 ABCC1 ABCG2 ACAN ACE ACP1 ACP5 ACTA2 ADA ADAD1 ADAM10 ADAM15 ADAM17 ADAMTS12 ADAMTS4 ADAMTS5 ADAMTS7 ADAMTSL1 ADAR ADGRE5 ADIPOQ ADM ADORA2A ADORA3 ADRB2 ADRB3 ADSL AFF3 AGER AHR AHSG AICDA AIF1 AIM2 AIRE AKT1 AKT2 ALB ALOX15 ALOX5 ALOX5AP ALPL ALPP AMPD1 ANGPT1 ANGPT2 ANGPTL4 ANKH ANKRD55 ANPEP ANXA1 ANXA3 ANXA5 APOA1 APOB APOE APOH APOM APP APRT AR ARHGEF3 ARID5B ARL15 ASAH1 ASPN ATG16L1 ATG5 ATIC ATM ATP6V0E2 ATP6V1B1 ATP6V1F ATRIP ATXN2 AXL B2M B3GAT1 B3GNT2 BACH2 BAG6 BANK1 BAX BCL2 BCL2L1 BCL2L11 BCL6 BDNF BGLAP BIRC5 BLK BLTP1 BMP2 BMP4 BMP5 BMP6 BMP7 BPI BRAF BRD2 BSG BST1 BST2 BTK BTLA BTNL2 C1QA C3 C4A C4B C5 C5AR1 CA2 CALCA CALCR CALCRL CALR CAMP CARD14 CARD8 CARD9 CASP1 CASP10 CASP3 CASP7 CASP8 CAST CAT CAV1 CCL1 CCL11 CCL13 CCL17 CCL18 CCL19 CCL2 CCL20 CCL21 CCL22 CCL26 CCL27 CCL3 CCL3L1 CCL4 CCL5 CCL7 CCL8 CCN1 CCN2 CCN6 CCR1 CCR2 CCR3 CCR4 CCR5 CCR6 CCR7 CCR8 CCRL2 CD14 CD163 CD19 CD1D CD2 CD200R1 CD209 CD226 CD244 CD247 CD27 CD274 CD28 CD36 CD38 CD4 CD40 CD40LG CD44 CD5 CD55 CD58 CD59 CD68 CD69 CD70 CD79A CD80 CD81 CD83 CD86 CD8A CDH11 CDK4 CDK6 CDKN1A CEBPB CENPB CFB CFH CFHR2 CFI CFLAR CFTR CHI3L1 CHRNG CHST11 CHUK CIITA CILP CLEC16A CLU CNDP2 CNR1 CNR2 COG6 COL10A1 COL11A1 COL11A2 COL1A1 COL1A2 COL2A1 COL5A1 COL9A1 COL9A2 COL9A3 COMP COMT COX5A CP CPT2 CR1 CR2 CREB1 CREM CRH CRLF1 CRP CSF1 CSF1R CSF2 CSF3 CSK CSN1S1 CST3 CTLA4 CTSB CTSG CTSK CTSL CX3CL1 CX3CR1 CXCL1 CXCL10 CXCL11 CXCL12 CXCL13 CXCL16 CXCL2 CXCL3 CXCL5 CXCL6 CXCL8 CXCL9 CXCR1 CXCR2 CXCR3 CXCR4 CXCR5 CXCR6 CYBC1 CYCS CYP17A1 CYP19A1 CYP1A1 CYP1A2 CYP21A2 CYP2C19 CYP2C9 CYP2D6 CYP3A4 DCLRE1C DCN DDR2 DDX39B DDX41 DEFB4A DEK DHFR DHODH DKK1 DNASE1 DNASE1L3 DNASE2 DNMT1 DNTT DPEP1 DPP4 DUSP1 EDN1 EEF1A1 EFEMP1 EGF EGFR EGR1 ELANE ELAVL1 ELMO1 ELMO2 ELN ENG ENO1 ENO2 ENPP1 ENPP2 EPCAM EPO ERAP1 ERAP2 ERBB3 ESR1 ESR2 ETS1 ETS2 F13A1 F2 F2RL1 F3 F5 FADD FADS1 FAM107A FAM167A FAS FASLG FBN1 FCAR FCER2 FCGR1A FCGR2A FCGR2B FCGR3A FCGR3B FCGRT FCN1 FCN2 FCN3 FCRL3 FGF1 FGF2 FGFR1 FGFR2 FGFR3 FLG FLNB FLT1 FMOD FN1 FOLR2 FOS FOXO1 FOXP3 FPGS FPR2 FRG2C FRZB FSTL1 FTO GAS6 GAST GATA3 GC GCH1 GDF15 GDF5 GGH GGT1 GHR GHRL GHSR GJB6 GLA GNAQ GNAS GOLGB1 GP1BB GPI GPSM3 GPT GPX3 GRN GSN GSR GSTM1 GSTP1 GSTT1 GTF2I GUSB GZMA GZMB H2AC18 H3C14 HAMP HAPLN1 HARS1 HAS1 HAS2 HAVCR1 HAVCR2 HDAC1 HDAC9 HFE HGD HGF HIF1A HJV HLA-A HLA-B HLA-C HLA-DMA HLA-DMB HLA-DOA HLA-DOB HLA-DPA1 HLA-DPB1 HLA-DQA1 HLA-DQA2 HLA-DQB1 HLA-DQB2 HLA-DRA HLA-DRB1 HLA-DRB3 HLA-DRB4 HLA-DRB5 HLA-G HMGB1 HMGB2 HMOX1 HNF4A HNRNPA2B1 HNRNPC HOXD13 HP HPRT1 HPX HRH2 HRH4 HSP90AA1 HSP90AB1 HSPA4 HSPA5 HSPD1 HSPG2 HTR2A HTR3A HTRA1 IAPP IBSP ICAM1 ICAM2 ICAM3 ICOS ICOSLG IDO1 IFI16 IFIH1 IFNA1 IFNA2 IFNB1 IFNG IFNGR1 IFNGR2 IFNL1 IGF1 IGF1R IGF2 IGFBP1 IGFBP2 IGFBP3 IKBKB IKBKE IKBKG IKZF3 IL10 IL10RA IL10RB IL11 IL12A IL12B IL12RB1 IL13 IL15 IL15RA IL16 IL17A IL17B IL17D IL17F IL17RA IL17RC IL18 IL18BP IL18R1 IL18RAP IL19 IL1A IL1B IL1R1 IL1RAP IL1RAPL2 IL1RN IL2 IL20 IL20RB IL21 IL21R IL22 IL22RA1 IL23A IL23R IL24 IL26 IL27 IL2RA IL2RB IL3 IL32 IL33 IL33R IL34 IL36A IL36R IL36RN IL37 IL38 IL4 IL4R IL5 IL6 IL6R IL6ST IL7 IL7R IL9 INPP5E INS IRAK1 IRAK4 IREB2 IRF1 IRF3 IRF4 IRF5 IRF8 IRX1 ITGA2 ITGA4 ITGA5 ITGAL ITGAM ITGAV ITGAX ITGB1 ITGB2 ITLN1 ITPA JAK1 JAK2 JAK3 JAM3 JAZF1 JUN KDR KIF5A KIR2DL1 KIR2DL2 KIR2DL3 KIR2DS2 KIT KITLG KLF12 KLRB1 KLRC1 KLRD1 KLRK1 KRT18 LACC1 LBH LBP LBR LCE3B LCE3C LCK LCN2 LECT2 LEP LEPR LGALS1 LGALS2 LGALS3 LGALS3BP LGALS8 LGALS9 LIF LILRB1 LIN54 LOC102723407 LPA LPIN2 LRBA LRP5 LRRK2 LSM2 LTA LTB LTBR LTF MACIR MAFB MAP2K1 MAP2K3 MAP2K4 MAP2K6 MAP2K7 MAP3K1 MAP3K14 MAP3K7 MAP3K8 MAPK1 MAPK10 MAPK14 MAPK8 MAPKAPK2 MATN1 MATN3 MB MBL2 MBP MC3R MC4R MCL1 MDM2 MECP2 MEFV MET MICA MICB MIF MMEL1 MMP1 MMP10 MMP11 MMP12 MMP13 MMP14 MMP15 MMP16 MMP17 MMP19 MMP2 MMP20 MMP3 MMP7 MMP8 MMP9 MOCOS MPIG6B MPO MS4A1 MSH5 MSN MTHFD1 MTHFR MTNR1B MTOR MTR MTRR MUC1 MUC5B MVK MYC MYD88 NAGLU NAMPT NAT2 NFATC1 NFKB1 NFKB2 NFKBIA NFKBIE NFKBIL1 NGF NLRP1 NLRP12 NLRP3 NOD1 NOD2 NOS1 NOS2 NOS3 NOTCH1 NOTCH4 NPPB NPSR1 NPY NR2F2 NR3C1 NR4A2 NRP1 NTRK1 OLAH OLIG3 OPRM1 OSCAR OSM P2RX7 P4HA2 PADI2 PADI4 PADI6 PARP1 PAX5 PDCD1 PDE2A PDE3A PDE4A PDGFB PDGFRB PECAM1 PFKFB3 PFKM PGF PGR PHF19 PHRF1 PHTF1 PIK3CD PIK3CG PIK3R1 PIP4K2C PLA2G10 PLA2G2A PLA2G4A PLAT PLAU PLAUR PLB1 PLCL2 PLD4 PLG PLOD2 PNP POMC PON1 POU3F1 PPARA PPARG PPBP PPIA PPP1CA PPP1CB PPP1CC PPP3CA PRDM1 PRDX5 PRF1 PRG4 PRKCB PRKCD PRKCH PRKCQ PRL PROCR PRRC2A PRSS2 PRTN3 PSMB8 PSMB9 PSORS1C1 PSTPIP1 PSTPIP2 PTEN PTGER4 PTGES PTGS1 PTGS2 PTH PTHLH PTPN11 PTPN12 PTPN2 PTPRC PTX3 PXK PYCARD QPCT RAB27A RAC1 RAD51B RAG1 RAG2 RARRES2 RASGRP1 RBP4 RBPJ REL RELA RELB RELN REN RETN RFC1 RHOA RIGI RIPK1 RIPK2 RNASE3 RNASEH2A RNASEH2B RNASEH2C RNPC3 RO60 RORC RPA3 RSBN1 RUNX1 S100A12 S100A4 S100A8 S100A9 SAA1 SAA2 SAA4 SAAL1 SALL3 SAMHD1 SCGB1A1 SDC1 SDC3 SELE SELL SELP SEMA3C SEMA4A SERPINA1 SERPINA3 SERPINC1 SERPINE1 SERPINF1 SERPINH1 SFTPD SH2B3 SH2D1A SHMT1 SIAE SIGLEC1 SIRT1 SLAMF7 SLC11A1 SLC17A5 SLC19A1 SLC22A4 SLC22A5 SLC26A2 SLCO1B1 SLCO1C1 SLPI SMAD2 SMAD3 SOCS1 SOCS2 SOCS3 SOD1 SOD2 SOD3 SOST SPARC SPHK1 SPP1 SPRED2 SPTAN1 SQSTM1 SRC SRF SSB STAT1 STAT3 STAT4 STAT5A STAT5B STAT6 STEAP4 STING1 SULT1A3 SUMO1 SUMO4 SUOX SUPT20H SYK SYVN1 TAB2 TAC1 TAC3 TACR1 TAGAP TAP1 TAP2 TAPBP TBX1 TBX21 TCF3 TCIRG1 TCN1 TDRKH TEC TEK TF TFR2 TFRC TGFA TGFB1 TGFB2 TGFB3 TGFBR1 TGFBR2 TGIF1 TH THBD THBS1 THPO TIE1 TIMP1 TIMP2 TIMP3 TIRAP TLR1 TLR2 TLR3 TLR4 TLR5 TLR6 TLR7 TLR8 TLR9 TMSB4X TNC TNF TNFAIP3 TNFAIP6 TNFRSF10A TNFRSF10B TNFRSF11A TNFRSF11B TNFRSF12A TNFRSF13B TNFRSF13C TNFRSF14 TNFRSF17 TNFRSF18 TNFRSF1A TNFRSF1B TNFRSF25 TNFRSF4 TNFRSF6B TNFRSF8 TNFRSF9 TNFSF10 TNFSF11 TNFSF12 TNFSF13 TNFSF13B TNFSF14 TNFSF15 TNFSF4 TNIP1 TNPO3 TNXB TP53 TPMT TPO TPR TRAF1 TRAF2 TRAF3IP2 TRAF6 TRB TREM1 TREX1 TRIM21 TRPS1 TRPV1 TRPV4 TSBP1 TSLP TSPO TTC7A TTR TXN TXNDC5 TYK2 TYMS TYR TYRO3 UBA1 UBASH3A UBE2L3 UNC13D USH2A USP50 VAV1 VCAM1 VDR VEGFA VEGFC VIM VIP VIPR1 VTCN1 VTN VWF WAS WDFY4 WIPF1 WNT1 XBP1 XDH XIAP XRCC1 YDJC YWHAH YY1 ZAP70 ZFP36 ZNF334 ZNF354A ZNF627 ZNF774

Column: Table1.XLSX-TTD131-ABCG2
Caption: Click here for additional data file
Genes (120): ACKR1 ACKR2 ACKR3 ACKR4 AKR1B1 ALOX5 BACE1 BACE2 BDKRB1 BTK C5 CADM1 CASP1 CCL2 CCR1 CCR2 CCR5 CD19 CD4 CD40 CD40LG CD80 CD86 CNR2 CSF1R CSF2 CSF2RA CTLA4 CTSK CXCR3 DHFR DHODH EBP ELANE ESRRA FAS FCGR2B G6PD HDAC1 HDAC10 HDAC11 HDAC2 HDAC3 HDAC4 HDAC5 HDAC6 HDAC7 HDAC8 HDAC9 HRH4 IFNA1 IFNG IKBKB IKBKG IL10 IL12A IL12B IL15 IL17A IL17RA IL17RB IL17RC IL17RD IL17RE IL18 IL1A IL1B IL1R1 IL1R2 IL2 IL23A IL6 IL6R ITGA4 ITGAV ITGB1 ITGB3 ITGB7 JAK1 JAK3 JUN KAT5 KLRC1 LTA LTB4R LTBR MAPK11 MAPK12 MAPK14 MAPKAPK5 MCL1 MMP1 MMP13 MMP3 MMP8 MMP9 MS4A1 NFKB2 NR3C1 OPRD1 OSM P2RX7 PDE4A PDE4B PDE4D PLA2G1B PNP PPARA PTGS1 PTGS2 ROCK2 S1PR1 SGPL1 SYK TNF TNFRSF1A TNFSF11 TNFSF12 TSPO TYR

Column: Table1.XLSX-汇总_去重1139-PTPN22
Caption: Click here for additional data file
Genes (1077): A2M ABCB1 ABCC1 ABCG2 ACAN ACE ACKR1 ACKR2 ACKR3 ACKR4 ACP1 ACP5 ACTA2 ADA ADAD1 ADAM10 ADAM15 ADAM17 ADAMTS12 ADAMTS4 ADAMTS5 ADAMTS7 ADAMTSL1 ADAR ADGRE5 ADIPOQ ADM ADORA2A ADORA3 ADRB2 ADRB3 ADSL AFF3 AGER AHR AHSG AICDA AIF1 AIM2 AIRE AKR1B1 AKT1 AKT2 ALB ALOX15 ALOX5 ALOX5AP ALPL ALPP AMPD1 ANGPT1 ANGPT2 ANGPTL4 ANKH ANKRD55 ANPEP ANXA1 ANXA3 ANXA5 APOA1 APOB APOE APOH APOM APP APRT AR ARHGEF3 ARID5B ARL15 ASAH1 ASPN ATG16L1 ATG5 ATIC ATM ATP6V0E2 ATP6V1B1 ATP6V1F ATRIP ATXN2 AXL B2M B3GAT1 B3GNT2 BACE1 BACE2 BACH2 BAG6 BANK1 BAX BCL2 BCL2L1 BCL2L11 BCL6 BDKRB1 BDNF BGLAP BIRC5 BLK BLTP1 BMP2 BMP4 BMP5 BMP6 BMP7 BPI BRAF BRD2 BSG BST1 BST2 BTK BTLA BTNL2 C1QA C3 C4A C4B C5 C5AR1 CA2 CADM1 CALCA CALCR CALCRL CALR CAMP CARD14 CARD8 CARD9 CASP1 CASP10 CASP3 CASP7 CASP8 CAST CAT CAV1 CCL1 CCL11 CCL13 CCL17 CCL18 CCL19 CCL2 CCL20 CCL21 CCL22 CCL26 CCL27 CCL3 CCL3L1 CCL4 CCL5 CCL7 CCL8 CCN1 CCN2 CCN6 CCR1 CCR2 CCR3 CCR4 CCR5 CCR6 CCR7 CCR8 CCRL2 CD14 CD163 CD19 CD1D CD2 CD200R1 CD209 CD226 CD244 CD247 CD27 CD274 CD28 CD36 CD38 CD4 CD40 CD40LG CD44 CD5 CD55 CD58 CD59 CD68 CD69 CD70 CD79A CD80 CD81 CD83 CD86 CD8A CDH11 CDK4 CDK6 CDKN1A CEBPB CENPB CFB CFH CFHR2 CFI CFLAR CFTR CHI3L1 CHRNG CHST11 CHUK CIITA CILP CLEC16A CLU CNDP2 CNR1 CNR2 COG6 COL10A1 COL11A1 COL11A2 COL1A1 COL1A2 COL2A1 COL5A1 COL9A1 COL9A2 COL9A3 COMP COMT COX5A CP CPT2 CR1 CR2 CREB1 CREM CRH CRLF1 CRP CSF1 CSF1R CSF2 CSF2RA CSF3 CSK CSN1S1 CST3 CTLA4 CTSB CTSG CTSK CTSL CX3CL1 CX3CR1 CXCL1 CXCL10 CXCL11 CXCL12 CXCL13 CXCL16 CXCL2 CXCL3 CXCL5 CXCL6 CXCL8 CXCL9 CXCR1 CXCR2 CXCR3 CXCR4 CXCR5 CXCR6 CYBC1 CYCS CYP17A1 CYP19A1 CYP1A1 CYP1A2 CYP21A2 CYP2C19 CYP2C9 CYP2D6 CYP3A4 DCLRE1C DCN DDR2 DDX39B DDX41 DEFB4A DEK DHFR DHODH DKK1 DNASE1 DNASE1L3 DNASE2 DNMT1 DNTT DPEP1 DPP4 DUSP1 EBP EDN1 EEF1A1 EFEMP1 EGF EGFR EGR1 ELANE ELAVL1 ELMO1 ELMO2 ELN ENG ENO1 ENO2 ENPP1 ENPP2 EPCAM EPO ERAP1 ERAP2 ERBB3 ESR1 ESR2 ESRRA ETS1 ETS2 F13A1 F2 F2RL1 F3 F5 FADD FADS1 FAM107A FAM167A FAS FASLG FBN1 FCAR FCER2 FCGR1A FCGR2A FCGR2B FCGR3A FCGR3B FCGRT FCN1 FCN2 FCN3 FCRL3 FGF1 FGF2 FGFR1 FGFR2 FGFR3 FLG FLNB FLT1 FMOD FN1 FOLR2 FOS FOXO1 FOXP3 FPGS FPR2 FRG2C FRZB FSTL1 FTO G6PD GAS6 GAST GATA3 GC GCH1 GDF15 GDF5 GGH GGT1 GHR GHRL GHSR GJB6 GLA GNAQ GNAS GOLGB1 GP1BB GPI GPSM3 GPT GPX3 GRN GSN GSR GSTM1 GSTP1 GSTT1 GTF2I GUSB GZMA GZMB H2AC18 H3C14 HAMP HAPLN1 HARS1 HAS1 HAS2 HAVCR1 HAVCR2 HDAC1 HDAC10 HDAC11 HDAC2 HDAC3 HDAC4 HDAC5 HDAC6 HDAC7 HDAC8 HDAC9 HFE HGD HGF HIF1A HJV HLA-A HLA-B HLA-C HLA-DMA HLA-DMB HLA-DOA HLA-DOB HLA-DPA1 HLA-DPB1 HLA-DQA1 HLA-DQA2 HLA-DQB1 HLA-DQB2 HLA-DRA HLA-DRB1 HLA-DRB3 HLA-DRB4 HLA-DRB5 HLA-G HMGB1 HMGB2 HMOX1 HNF4A HNRNPA2B1 HNRNPC HOXD13 HP HPRT1 HPX HRH2 HRH4 HSP90AA1 HSP90AB1 HSPA4 HSPA5 HSPD1 HSPG2 HTR2A HTR3A HTRA1 IAPP IBSP ICAM1 ICAM2 ICAM3 ICOS ICOSLG IDO1 IFI16 IFIH1 IFNA1 IFNA2 IFNB1 IFNG IFNGR1 IFNGR2 IFNL1 IGF1 IGF1R IGF2 IGFBP1 IGFBP2 IGFBP3 IKBKB IKBKE IKBKG IKZF3 IL10 IL10RA IL10RB IL11 IL12A IL12B IL12RB1 IL13 IL15 IL15RA IL16 IL17A IL17B IL17D IL17F IL17RA IL17RB IL17RC IL17RD IL17RE IL18 IL18BP IL18R1 IL18RAP IL19 IL1A IL1B IL1R1 IL1R2 IL1RAP IL1RAPL2 IL1RN IL2 IL20 IL20RB IL21 IL21R IL22 IL22RA1 IL23A IL23R IL24 IL26 IL27 IL2RA IL2RB IL3 IL32 IL33 IL33R IL34 IL36A IL36R IL36RN IL37 IL38 IL4 IL4R IL5 IL6 IL6R IL6ST IL7 IL7R IL9 INPP5E INS IRAK1 IRAK4 IREB2 IRF1 IRF3 IRF4 IRF5 IRF8 IRX1 ITGA2 ITGA4 ITGA5 ITGAL ITGAM ITGAV ITGAX ITGB1 ITGB2 ITGB3 ITGB7 ITLN1 ITPA JAK1 JAK2 JAK3 JAM3 JAZF1 JUN KAT5 KDR KIF5A KIR2DL1 KIR2DL2 KIR2DL3 KIR2DS2 KIT KITLG KLF12 KLRB1 KLRC1 KLRD1 KLRK1 KRT18 LACC1 LBH LBP LBR LCE3B LCE3C LCK LCN2 LECT2 LEP LEPR LGALS1 LGALS2 LGALS3 LGALS3BP LGALS8 LGALS9 LIF LILRB1 LIN54 LOC102723407 LPA LPIN2 LRBA LRP5 LRRK2 LSM2 LTA LTB LTB4R LTBR LTF MACIR MAFB MAP2K1 MAP2K3 MAP2K4 MAP2K6 MAP2K7 MAP3K1 MAP3K14 MAP3K7 MAP3K8 MAPK1 MAPK10 MAPK11 MAPK12 MAPK14 MAPK8 MAPKAPK2 MAPKAPK5 MATN1 MATN3 MB MBL2 MBP MC3R MC4R MCL1 MDM2 MECP2 MEFV MET MICA MICB MIF MMEL1 MMP1 MMP10 MMP11 MMP12 MMP13 MMP14 MMP15 MMP16 MMP17 MMP19 MMP2 MMP20 MMP3 MMP7 MMP8 MMP9 MOCOS MPIG6B MPO MS4A1 MSH5 MSN MTHFD1 MTHFR MTNR1B MTOR MTR MTRR MUC1 MUC5B MVK MYC MYD88 NAGLU NAMPT NAT2 NFATC1 NFKB1 NFKB2 NFKBIA NFKBIE NFKBIL1 NGF NLRP1 NLRP12 NLRP3 NOD1 NOD2 NOS1 NOS2 NOS3 NOTCH1 NOTCH4 NPPB NPSR1 NPY NR2F2 NR3C1 NR4A2 NRP1 NTRK1 OLAH OLIG3 OPRD1 OPRM1 OSCAR OSM P2RX7 P4HA2 PADI2 PADI4 PADI6 PARP1 PAX5 PDCD1 PDE2A PDE3A PDE4A PDE4B PDE4D PDGFB PDGFRB PECAM1 PFKFB3 PFKM PGF PGR PHF19 PHRF1 PHTF1 PIK3CD PIK3CG PIK3R1 PIP4K2C PLA2G10 PLA2G1B PLA2G2A PLA2G4A PLAT PLAU PLAUR PLB1 PLCL2 PLD4 PLG PLOD2 PNP POMC PON1 POU3F1 PPARA PPARG PPBP PPIA PPP1CA PPP1CB PPP1CC PPP3CA PRDM1 PRDX5 PRF1 PRG4 PRKCB PRKCD PRKCH PRKCQ PRL PROCR PRRC2A PRSS2 PRTN3 PSMB8 PSMB9 PSORS1C1 PSTPIP1 PSTPIP2 PTEN PTGER4 PTGES PTGS1 PTGS2 PTH PTHLH PTPN11 PTPN12 PTPN2 PTPRC PTX3 PXK PYCARD QPCT RAB27A RAC1 RAD51B RAG1 RAG2 RARRES2 RASGRP1 RBP4 RBPJ REL RELA RELB RELN REN RETN RFC1 RHOA RIGI RIPK1 RIPK2 RNASE3 RNASEH2A RNASEH2B RNASEH2C RNPC3 RO60 ROCK2 RORC RPA3 RSBN1 RUNX1 S100A12 S100A4 S100A8 S100A9 S1PR1 SAA1 SAA2 SAA4 SAAL1 SALL3 SAMHD1 SCGB1A1 SDC1 SDC3 SELE SELL SELP SEMA3C SEMA4A SERPINA1 SERPINA3 SERPINC1 SERPINE1 SERPINF1 SERPINH1 SFTPD SGPL1 SH2B3 SH2D1A SHMT1 SIAE SIGLEC1 SIRT1 SLAMF7 SLC11A1 SLC17A5 SLC19A1 SLC22A4 SLC22A5 SLC26A2 SLCO1B1 SLCO1C1 SLPI SMAD2 SMAD3 SOCS1 SOCS2 SOCS3 SOD1 SOD2 SOD3 SOST SPARC SPHK1 SPP1 SPRED2 SPTAN1 SQSTM1 SRC SRF SSB STAT1 STAT3 STAT4 STAT5A STAT5B STAT6 STEAP4 STING1 SULT1A3 SUMO1 SUMO4 SUOX SUPT20H SYK SYVN1 TAB2 TAC1 TAC3 TACR1 TAGAP TAP1 TAP2 TAPBP TBX1 TBX21 TCF3 TCIRG1 TCN1 TDRKH TEC TEK TF TFR2 TFRC TGFA TGFB1 TGFB2 TGFB3 TGFBR1 TGFBR2 TGIF1 TH THBD THBS1 THPO TIE1 TIMP1 TIMP2 TIMP3 TIRAP TLR1 TLR2 TLR3 TLR4 TLR5 TLR6 TLR7 TLR8 TLR9 TMSB4X TNC TNF TNFAIP3 TNFAIP6 TNFRSF10A TNFRSF10B TNFRSF11A TNFRSF11B TNFRSF12A TNFRSF13B TNFRSF13C TNFRSF14 TNFRSF17 TNFRSF18 TNFRSF1A TNFRSF1B TNFRSF25 TNFRSF4 TNFRSF6B TNFRSF8 TNFRSF9 TNFSF10 TNFSF11 TNFSF12 TNFSF13 TNFSF13B TNFSF14 TNFSF15 TNFSF4 TNIP1 TNPO3 TNXB TP53 TPMT TPO TPR TRAF1 TRAF2 TRAF3IP2 TRAF6 TRB TREM1 TREX1 TRIM21 TRPS1 TRPV1 TRPV4 TSBP1 TSLP TSPO TTC7A TTR TXN TXNDC5 TYK2 TYMS TYR TYRO3 UBA1 UBASH3A UBE2L3 UNC13D USH2A USP50 VAV1 VCAM1 VDR VEGFA VEGFC VIM VIP VIPR1 VTCN1 VTN VWF WAS WDFY4 WIPF1 WNT1 XBP1 XDH XIAP XRCC1 YDJC YWHAH YY1 ZAP70 ZFP36 ZNF334 ZNF354A ZNF627 ZNF774

Column: Table3.XLSX-Sheet1-Common_elements_in_VD_RA
Caption: Click here for additional data file
Genes (76): ABCB1 ABCC1 ABCG2 AHR AKR1B1 ALB ALOX5 ANXA1 BCL2 CA2 CASP1 CASP3 CDH11 CFTR CHUK CRH CXCR1 CYP17A1 CYP19A1 CYP1A1 CYP1A2 CYP2C19 CYP2C9 CYP2D6 CYP3A4 DHFR DHODH FCGR1A FCGR2A FCGR2B FCGR3A FCGR3B FOLR2 FPGS GGH GSTM1 GSTP1 HMGB1 HPRT1 HRH2 HSPA5 IKBKB ITPA LTA MPO MTHFR MYC NAT2 NFKBIA NOS2 NR3C1 PLA2G1B PLA2G2A PLA2G4A PPARA PPARG PRDX5 PTGS1 PTGS2 RAC1 SLCO1B1 SLCO1C1 SRC THBD TLR7 TLR9 TNF TNFAIP6 TNFSF11 TP53 TPMT TRPV1 TTR TYMS VDR XDH
